Source: Rummagene, which extracts columns of genes from supplementary tables. Genes are given as human symbols even where the study used another organism, and not in the table's order.

Genes (15): MMP24, KCNH6, KCNC2, GPR6, UNC13A, XKR7, SCRT1, SEZ6, CHRNB2, RUNDC3A, KCNK3, CPLX2, RAB39A, PALM2AKAP2, AMER3
Column: 12885_2022_Article_9280.nxml--Gene_Name
Caption: signaling pathways. First, REST was knocked down in cultured cells using specific siRNAs and **2**  Genes that were upregulated after MCF-7 cells were transfected with REST siRNA and treated with estradiol. The top fifteen most significantly affected genes are represented in the tableCPLX2SCRT1UNC13AKCNC2PALM2-AKAP2KCNK3KCNH6SEZ6RAB39ACHRNB2GPR6AMER3RUNDC3AMMP24XKR7

Genes (16): SYP, CPLX1, SNAP25, MMP24, AP3B2, STMN3, REST, BSN, PGR, ESR1, GABBR2, CHGA, CEMIP, HCST, FGF12, DISP2
Column: 12885_2022_9280_MOESM2_ESM.docx-0-Gene_Name
Caption: TaqMan Universal PCR Master Mix (Applied Biosystems, Foster City, CA), TaqMan assays (Additional file **2**)  Additional file 2

Paper: PMC8851790
